Paper: PMC12119976
Gene lists read by software from the paper's tables and supplementary files (Rummagene). Names were converted to human gene symbols, whatever the organism studied; row order is not kept.

Column: v1.xml-TABLE_1-Cellular_targets
Genes (18): CADM1, CPEB4, CYCS, ERGIC3, ESR1, FNDC3B, HOXA5, HOXD10, MEOX2, MTSS1, NR1H4, PDCD4, PPP2R2A, PPP6C, PTEN, TIMP3, TLE1, VMP1
